Gene lists read by software from the paper's tables and supplementary files (Rummagene). Names were converted to human gene symbols, whatever the organism studied; row order is not kept.

Genes (1717): A1BG, A4GALT, A4GNT, AASDHPPT, ABHD10, ABLIM3, ABO, ACAA1, ACADM, ACADSB, ACADVL, ACAN, ACAP2, ACAT1, ACAT2, ACBD6, ACE, ACOT13, ACP1, ACP5, ACP6, ACSF2, ACVRL1, ACY1, ACYP2, ADA2, ADAM22, ADAM23, ADAM9, ADAMTS13, ADAMTS5, ADAMTSL1, ADAMTSL2, ADGRE2, ADGRE5, ADGRF5, ADH1A, ADH1C, ADH4, ADH5, ADH6, ADH7, ADI1, ADIPOQ, ADK, ADM2, ADPRS, ADSS1, AFM, AGER, AGFG1, AGRN, AGRP, AGT, AHSG, AIF1, AIF1L, AKR1A1, AKR1B1, AKR1C3, AKR1C4, AKR1D1, AKR7A2, AKR7A3, ALAD, ALCAM, ALDH1A1, ALDH2, ALDH3A1, ALDH3B1, ALDH6A1, ALDOB, ALDOC, ALKBH3, ALOX15B, ALPG, AMBP, AMIGO2, AMY1A, AMY2A, AMY2B, ANG, ANGPT1, ANGPT2, ANGPTL1, ANGPTL3, ANGPTL4, ANKRD27, ANTXR1, ANTXR2, ANXA1, ANXA11, ANXA2, ANXA4, ANXA5, ANXA7, AOC1, AOC2, AP1G2, AP2A2, APCS, APLP2, APMAP, APOA1, APOA4, APOA5, APOB, APOBEC3G, APOC1, APOC3, APOE, APOF, APOH, APOL1, APOL3, APOM, APP, APRT, ARB2A, ARF4, ARFIP1, ARG1, ARHGAP25, ARHGAP45, ARHGEF25, ARL3, ARL4D, ARPC1B, ARRB1, ARSA, ARSB, ART3, ART4, AS3MT, ASAH2, ASB9, ASF1A, ASGR1, ASIP, ASL, ASPH, ASPN, ASRGL1, ATF6, ATF6B, ATP1B2, ATRN, ATXN3, AZGP1, B3GALT6, B3GAT3, B3GLCT, B3GNT2, B3GNT8, B4GALT1, B4GALT2, B4GALT6, B4GALT7, BCAM, BCAN, BCAT2, BCHE, BCL10, BDH2, BDNF, BET1L, BID, BIN1, BLVRA, BLVRB, BMP1, BMP7, BMPER, BOC, BOLA1, BOLA3, BPGM, BPHL, BPI, BPIFA2, BPIFB1, BPNT1, BPNT2, BRD2, BRSK2, BST1, BTC, BTD, BTN3A1, BTN3A3, BTNL8, C1QC, C1QL1, C1QTNF3, C1QTNF5, C1QTNF9, C1R, C1RL, C1S, C1orf198, C1orf56, C2, C3, C4BPA, C5, C6, C7, C8G, C9, CA1, CA10, CA11, CA12, CA13, CA3, CA6, CA8, CACNA2D3, CACYBP, CADM1, CALB2, CALCB, CALCOCO2, CAMK2D, CAMP, CAPG, CAPN2, CASS4, CAT, CBL, CBLIF, CBLN1, CBLN4, CBR1, CBR3, CCDC126, CCDC134, CCDC50, CCDC80, CCL11, CCL14, CCL15, CCL16, CCL17, CCL18, CCL19, CCL21, CCL22, CCL23, CCL25, CCL27, CCL28, CCL3, CCL5, CCL7, CCL8, CCM2, CCN3, CCN4, CCN5, CCNH, CCS, CCT5, CD109, CD14, CD160, CD177, CD200, CD200R1, CD209, CD244, CD248, CD274, CD300A, CD300C, CD33, CD36, CD4, CD46, CD48, CD55, CD58, CD59, CD5L, CD68, CD7, CD72, CD86, CD8A, CDCP1, CDH17, CDH5, CDHR5, CDKN1B, CDNF, CDON, CEACAM8, CEL, CELA2A, CEMIP2, CES1, CETN3, CFB, CFD, CFH, CFHR1, CFHR2, CFHR3, CFHR4, CFHR5, CFI, CFL2, CHAD, CHGA, CHGB, CHI3L1, CHI3L2, CHIT1, CHKB, CHL1, CHMP2B, CHMP3, CHRD, CHRDL2, CHST11, CHST12, CHST15, CHST4, CHST9, CILP2, CINP, CKMT1A, CKMT2, CLEC11A, CLEC12A, CLEC1B, CLEC3B, CLEC4C, CLEC4G, CLIC5, CLINT1, CLMP, CLN5, CLPS, CLSTN1, CLSTN2, CMBL, CMPK1, CNDP1, CNN1, CNP, CNPY3, CNRIP1, CNTFR, CNTN1, CNTN2, CNTN4, CNTN5, CNTNAP2, COCH, COL10A1, COL11A2, COL15A1, COL18A1, COL1A1, COL28A1, COL2A1, COL3A1, COL6A1, COL6A2, COL6A3, COL9A1, COLEC10, COLEC11, COLEC12, COLGALT1, COMP, COMT, CP, CPA4, CPB1, CPB2, CPLX1, CPM, CPN2, CPNE1, CPOX, CPQ, CPXM1, CPZ, CR1, CR2, CRABP2, CRADD, CRAT, CREB3L4, CREG1, CRELD1, CRH, CRHBP, CRIP2, CRIPTO, CRISP2, CRISPLD2, CRLF1, CRNN, CROT, CRP, CRTAC1, CRTAM, CRYBB1, CRYGD, CRYZ, CSF1R, CSF2RB, CSGALNACT2, CSK, CSRP1, CST1, CST2, CST3, CST4, CST5, CST6, CST7, CTRB1, CTRB2, CTSB, CTSD, CTSE, CTSF, CTSH, CTSO, CTSS, CTSV, CTSZ, CX3CL1, CXCL1, CXCL10, CXCL11, CXCL12, CXCL16, CXCL5, CXCL6, CXCL8, CXCL9, CYB5A, CYB5D2, CYB5R2, CYRIB, CYTL1, DAPK2, DAPP1, DARS1, DARS2, DBI, DBNL, DCLK1, DCTD, DCTPP1, DCXR, DDOST, DECR1, DECR2, DEF6, DEFA5, DEFB1, DEFB104A, DEFB4A, DHX58, DKK1, DKK3, DKKL1, DLK1, DLK2, DLL1, DLL4, DMKN, DNAJA4, DNAJB1, DNAJB11, DNAJB12, DNAJB14, DNAJB4, DNAJB6, DNAJB9, DNAJC10, DNAJC17, DNAJC27, DNAJC30, DNER, DNPH1, DOC2B, DOK2, DPEP1, DPEP2, DPP7, DPT, DPY30, DSC2, DSCAM, DSG2, DTD1, DTD2, DTYMK, DUSP28, DUT, DYNLL2, EBI3, ECH1, ECHS1, ECI1, ECI2, ECM1, EDAR, EDIL3, EFEMP1, EFNA3, EFNB1, EFNB2, EGF, EGFLAM, EGFR, EGLN1, EHBP1, EIF1AD, EIF2B1, ELANE, ELMO1, EMILIN3, ENDOU, ENG, ENGASE, ENO2, ENO3, ENPEP, ENPP2, ENPP5, ENPP6, ENPP7, ENTPD1, ENTPD5, ENTPD6, EPB41, EPHA1, EPHA10, EPHA2, EPHA4, EPHA5, EPHB1, EPHB2, EPHB4, EPHB6, ERAP1, ERAP2, ERBB3, ERLEC1, ERO1B, ESAM, ESD, ESM1, ESS2, ETFA, EVA1C, EVL, F10, F11, F13B, F2, F5, F7, FABP1, FABP2, FABP4, FAH, FAHD1, FAIM, FAM151A, FAM171A1, FAM171B, FAM177A1, FAM20A, FAM20B, FAM234B, FAM3B, FAM3D, FAP, FAS, FBLN1, FBLN5, FBP1, FBP2, FCER2, FCGR2A, FCGR2B, FCGR3A, FCGR3B, FCMR, FCN1, FCN2, FCN3, FCRL1, FCRL3, FCRL4, FCRL6, FCRLB, FER, FETUB, FGF2, FGF23, FGFBP1, FGFBP3, FGFR1, FGFR3, FGG, FGL1, FGL2, FGR, FH, FHIT, FIS1, FJX1, FKBP1B, FKBP2, FKBP4, FKBP7, FLII, FLRT2, FLRT3, FLT1, FLT4, FMOD, FN1, FOLH1, FOLR2, FOLR3, FOXO3, FRZB, FSTL1, FSTL3, FSTL4, FTCD, FTL, FUT3, FUT5, FUT8, G3BP1, GAA, GABARAPL2, GALNT13, GALNT16, GALP, GAPDH, GAS1, GAS6, GATM, GBP1, GBP2, GC, GCA, GCKR, GCLM, GDF15, GDI2, GFER, GFRA1, GFRA2, GFRAL, GFUS, GGH, GGPS1, GHR, GIP, GKN2, GLB1, GLCE, GLIPR1, GLIPR2, GLO1, GLRX, GLRX2, GLRX3, GLTPD2, GLUL, GM2A, GMDS, GMPR, GMPR2, GNLY, GNMT, GNPDA1, GNPNAT1, GNPTG, GNRH2, GOLM1, GOLM2, GP1BA, GP5, GP6, GPC1, GPC5, GPC6, GPCPD1, GPD1, GPN1, GPNMB, GPT, GPX1, GPX7, GRAMD1C, GRAP, GRAP2, GREM1, GREM2, GRHPR, GRN, GSN, GSR, GSS, GSTA1, GSTM1, GSTM3, GSTM4, GSTO1, GSTP1, GSTT2B, GSTZ1, GUCA2B, GUK1, GUSB, GXYLT1, GZMA, GZMB, GZMK, GZMM, H1-10, H6PD, HABP4, HADH, HAGH, HAPLN1, HAVCR1, HAVCR2, HBEGF, HBQ1, HBZ, HDGF, HDGFL3, HDHD2, HDHD3, HEBP1, HEXB, HEXIM1, HEXIM2, HGD, HGF, HGFAC, HHIP, HIBCH, HINT1, HK2, HLA-DQA2, HMBS, HMOX1, HNRNPAB, HOMER2, HP, HPCAL1, HPGDS, HPSE, HRG, HS3ST3B1, HS6ST1, HSD17B14, HSF1, HSP90B1, HSPA13, HSPA1A, HSPA1L, HSPB1, HSPG2, HTATIP2, HTN3, HTRA1, HYAL1, IBSP, ICAM1, ICAM4, ICAM5, IDH1, IDI1, IDI2, IDO1, IDUA, IER3, IFI16, IFIT3, IFNAR1, IFNGR1, IFNL3, IFNLR1, IGDCC4, IGF1R, IGF2R, IGFALS, IGFBP1, IGFBP2, IGFBP3, IGFBP4, IGFBP5, IGFBP6, IGFBP7, IGFLR1, IGLL1, IGLON5, IGSF3, IGSF8, IHH, IL10RB, IL11RA, IL12B, IL12RB1, IL15RA, IL16, IL17B, IL17RA, IL17RD, IL18R1, IL18RAP, IL1R1, IL1R2, IL1RAP, IL1RN, IL20RA, IL22, IL22RA2, IL27RA, IL2RA, IL2RB, IL33R, IL36R, IL5RA, IL6R, IL6ST, IL7R, IL9, INHBA, INHBB, INHBC, INPP5B, INSL5, INSR, IRAG1, IRAK4, IRF2, IRF3, ISG15, ISLR2, ISOC1, ITGA2, ITIH1, ITIH2, ITIH3, ITIH4, ITIH5, ITLN1, ITPA, ITPKA, IVD, JAG1, JUND, KCNAB2, KDR, KIAA1549L, KIR2DL3, KIR2DL4, KIRREL2, KIT, KL, KLB, KLC1, KLK10, KLK11, KLK12, KLK13, KLK14, KLK3, KLK7, KLK8, KLKB1, KLRB1, KNG1, KPNA2, KPNA6, KREMEN1, KRT1, KRT20, KRT5, KYAT3, KYNU, LAG3, LAMC2, LANCL1, LAP3, LARGE1, LAYN, LBP, LCN1, LCN2, LCP1, LCT, LDHA, LDHB, LDHC, LDLRAP1, LEAP2, LECT2, LEFTY2, LEPR, LGALS2, LGALS3, LGALS3BP, LGALS4, LGALS9, LGALSL, LGMN, LGR4, LGR5, LHB, LIFR, LILRA2, LILRA4, LILRA5, LILRA6, LILRB1, LILRB2, LILRB3, LILRB5, LIMA1, LINGO1, LIPN, LMAN2, LMAN2L, LOXL3, LPO, LRIG1, LRIG3, LRP10, LRP11, LRP12, LRP4, LRP8, LRPAP1, LRRC15, LRRC32, LRRC4B, LRRC4C, LRRTM2, LRRTM4, LSAMP, LTA, LTBP4, LTF, LUM, LY75, LY9, LYPD3, LYPLAL1, LYVE1, LYZ, LZIC, MAGI2, MAN1A2, MAN1C1, MAN2B2, MANBA, MANEA, MANF, MANSC1, MANSC4, MAP1LC3A, MAP2K1, MAP2K3, MAP3K3, MAPK12, MAPK13, MAPK3, MAPK8, MAPK9, MAPKAPK2, MAPRE1, MAPRE2, MARK3, MASP1, MATN2, MATN3, MATN4, MAX, MBL2, MCEE, MCEMP1, MCF2L, MCL1, MDGA1, MDGA2, MDH1, MDK, MESD, MET, METAP1, METTL24, MFAP2, MFAP4, MFGE8, MFNG, MGAT1, MGAT2, MGAT4B, MGAT4C, MGP, MIA, MICA, MICB, MINPP1, MLN, MMAB, MMP1, MMP10, MMP12, MMP13, MMP16, MMP19, MMP2, MMP7, MMP8, MMP9, MPG, MPO, MPPED2, MPST, MRC1, MRC2, MSMB, MSMP, MSR1, MST1, MTHFD1, MTHFD2, MTHFS, MTHFSD, MTRF1L, MUC16, MUSK, MVD, MX1, MXRA7, MYBPC1, MYOC, MYOM2, MYORG, MYZAP, MZB1, NAAA, NADK, NAGK, NAGLU, NAGPA, NANS, NAP1L4, NAPG, NAXE, NBL1, NCAM1, NCAM2, NCAN, NCF1, NCR1, NCR3, NDE1, NDRG3, NDST1, NECTIN2, NECTIN4, NEGR1, NEK7, NELL1, NEO1, NETO1, NEU1, NFASC, NFKB1, NHEJ1, NID1, NID2, NIT2, NLGN1, NLGN2, NMB, NME2, NME4, NMRAL1, NMRK1, NMT1, NMT2, NNMT, NOG, NOTCH1, NOTCH3, NOTUM, NPDC1, NPL, NPNT, NPPA, NPPB, NPTX1, NPTX2, NPTXR, NPW, NQO1, NQO2, NRBP1, NRCAM, NRP1, NRP2, NRXN3, NSFL1C, NT5C, NT5C2, NT5C3A, NT5C3B, NT5DC3, NT5E, NT5M, NTF3, NTM, NTN1, NTN4, NTNG1, NTRK2, NTRK3, NUCB1, NUDCD3, NUDT12, NUDT2, NUDT5, NUDT9, OAF, OBP2B, OGN, OLA1, OLFM1, OLFM2, OLFML3, OLR1, OMD, OPCML, OSMR, OVCA2, OXT, P4HB, PAICS, PAK4, PAM, PARK7, PARP1, PARVA, PATE4, PAWR, PCBD1, PCBD2, PCDH10, PCDH9, PCNP, PCOLCE, PCOLCE2, PCSK1, PCSK2, PCSK7, PCSK9, PCYOX1, PDCD1LG2, PDCD5, PDCD6, PDCD6IP, PDE4A, PDE5A, PDGFA, PDGFD, PDGFRA, PDGFRB, PDGFRL, PDHX, PDIA5, PDK1, PDLIM1, PDLIM4, PDXK, PEAR1, PEBP1, PECR, PELO, PENK, PEX14, PF4, PF4V1, PFKM, PGD, PGLS, PGLYRP1, PGLYRP2, PGLYRP3, PGM1, PGM2, PGP, PGRMC1, PHPT1, PI3, PIANP, PIGR, PIK3CG, PILRA, PIP, PIP4K2A, PKDCC, PKLR, PKM, PKP2, PLA2G12B, PLA2G2A, PLA2G7, PLA2R1, PLAAT2, PLAT, PLAU, PLAUR, PLCG1, PLCG2, PLD3, PLEK, PLEKHA1, PLEKHA7, PLG, PLOD2, PLOD3, PLTP, PLXNA1, PLXNA4, PLXNB2, PLXNC1, PLXND1, PMEL, PMM1, PMM2, PMVK, PNKP, PNLIP, PNLIPRP1, PNLIPRP2, PNP, POFUT1, POFUT3, POGLUT1, POGLUT3, POLI, POLM, POMC, POMGNT2, POR, POSTN, PPA1, PPA2, PPCS, PPIC, PPID, PPIE, PPIH, PPIL1, PPP1R14A, PPP1R1A, PPP2R5A, PPT1, PRCP, PRDX1, PRDX6, PREP, PRG3, PRKCA, PRKCB, PRKCSH, PROC, PROK2, PROS1, PRPSAP1, PRPSAP2, PRSS1, PRSS2, PRSS22, PRSS27, PRSS3, PRSS57, PRSS8, PRTN3, PRXL2A, PSAP, PSAPL1, PSAT1, PSG3, PSG4, PSG5, PSG7, PSG9, PSMB1, PSMB4, PSMD9, PSME1, PSME2, PTEN, PTGDS, PTGES2, PTGFRN, PTGR1, PTGR3, PTHLH, PTK7, PTN, PTPN7, PTPN9, PTPRJ, PTPRS, PTPRU, PXDN, PYGL, PYY, PZP, QDPR, QPCT, QPCTL, QSOX2, RAB1A, RAB21, RAB31, RAB6B, RAD23B, RAD51D, RALB, RAP1GDS1, RARRES1, RARRES2, RBM17, RBP1, RBP4, RBP5, RBP7, RCAN1, RCN1, RECQL, REG1A, REG1B, REG3A, REG3G, REG4, RELT, REN, RET, RETN, REXO2, RFESD, RFK, RGMA, RGMB, RGS18, RHOC, RIDA, RIGI, RIPK2, RMDN1, RNASE1, RNASE2, RNASE3, RNASE4, RNASE6, RNASET2, RNPEP, ROBO1, ROBO2, ROR1, ROR2, RPE, RPIA, RPN1, RPS6KA1, RRM1, RRM2B, RSPO1, RSPO3, RSPO4, RTN4IP1, RTN4R, RTP4, S100A12, S100A14, S100A16, S100A2, S100A4, S100A6, S100A7, S100A9, SAA1, SAA2, SAA4, SAR1A, SARS2, SAT2, SBDS, SCARA5, SCARF1, SCARF2, SCG3, SCGB3A1, SCGN, SCIN, SCO2, SCUBE1, SCUBE3, SDCBP2, SDF2, SDF2L1, SDSL, SECTM1, SELE, SELENOW, SELL, SELP, SELPLG, SEMA3C, SEMA3E, SEMA3G, SEMA4A, SEMA4C, SEMA4D, SEMA5A, SEMA6A, SEMA6B, SEMA7A, SEPSECS, SEPTIN11, SERPINA1, SERPINA10, SERPINA11, SERPINA12, SERPINA3, SERPINA4, SERPINA5, SERPINA9, SERPINB1, SERPINB13, SERPINB4, SERPINB5, SERPINB8, SERPINC1, SERPINE1, SERPINE2, SERPINF1, SERPINF2, SERPING1, SERPINH1, SEZ6L, SF3B4, SFRP1, SFRP4, SFTA2, SFTPB, SFTPD, SGK3, SH3BGRL2, SH3BGRL3, SH3BP2, SH3GLB2, SHANK3, SHBG, SHH, SHMT1, SIAE, SIGLEC1, SIGLEC12, SIGLEC14, SIGLEC5, SIGLEC6, SIGLEC7, SIGLEC9, SIRPA, SIRPB1, SIRPG, SLAMF6, SLAMF7, SLIT2, SLITRK1, SLITRK3, SLITRK5, SLITRK6, SLMAP, SMAD1, SMAP1, SMOC1, SMOC2, SMPD1, SMPDL3A, SNAP29, SNCA, SNPH, SNUPN, SNX1, SNX8, SOD3, SORCS1, SORD, SPARC, SPARCL1, SPART, SPATA20, SPHK1, SPHK2, SPINK1, SPINK2, SPINK4, SPINK5, SPINK6, SPINK7, SPINT1, SPINT2, SPINT3, SPOCK2, SPOCK3, SPON1, SPON2, SPP1, SRA1, SRGN, SRI, ST13, ST3GAL1, ST3GAL6, ST6GALNAC6, ST8SIA6, STAMBP, STAMBPL1, STARD5, STAT3, STAT6, STC1, STIM1, STX7, STX8, SUB1, SULT1A3, SULT2A1, SUMO3, SVEP1, SWAP70, SYK, SYT11, TAC1, TAFA5, TAGLN, TAGLN2, TALDO1, TAPBP, TAPBPL, TBCB, TBCE, TCEA2, TCL1A, TCN1, TCN2, TEC, TEK, TES, TESC, TF, TFF1, TFF2, TFF3, TFPI, TFPI2, TFRC, TG, TGFBI, TGFBR3, TGM2, TGM3, TGM4, THBS1, THBS2, THBS3, THBS4, THG1L, THSD1, THYN1, TIE1, TIGIT, TIMD4, TIMP2, TIMP3, TIMP4, TIRAP, TLE5, TLL1, TLR1, TLR2, TLR3, TMEFF1, TMEM106A, TMEM106B, TMEM132A, TMEM132B, TMEM132C, TMEM132D, TMEM190, TMEM9, TNC, TNFAIP3, TNFAIP6, TNFAIP8, TNFRSF11B, TNFRSF17, TNFRSF19, TNFRSF1A, TNFRSF1B, TNFRSF21, TNFSF12, TNFSF13B, TNFSF14, TNFSF15, TNFSF8, TNR, TNXB, TP53I3, TPI1, TPM4, TPP1, TPSAB1, TPSB2, TPST1, TPST2, TRDMT1, TREM1, TREM2, TREML1, TREML2, TRIL, TRIM3, TRIO, TSG101, TSSC4, TSTD1, TTL, TWSG1, TXNDC12, TXNDC15, TXNDC5, TXNL4B, TYRO3, UAP1, UBASH3B, UBE2C, UBE2N, UBLCP1, UBXN2B, UCMA, UGDH, UGT1A1, UGT1A6, ULK3, UNC5B, UNC5C, UNC5D, UPP1, UROD, UROS, USP15, USP8, UST, UXS1, VARS1, VASN, VAT1, VAV1, VEGFA, VEGFC, VIM, VIT, VNN2, VOPP1, VPS26A, VSIR, VTA1, VTN, VWA1, VWA2, VWC2, VWF, WARS1, WBP2, WFDC1, WFDC2, WFDC5, WFIKKN1, WFIKKN2, WIF1, WWOX, XPNPEP1, XRCC4, XXYLT1, YWHAB, ZFAND1, ZG16B, ZYX
Column: iovs-67-2-21_s002.xlsx-Sheet27-Unnamed_1; iovs-67-2-21_s002.xlsx-Sheet32-Unnamed_1; iovs-67-2-21_s002.xlsx-Sheet37-Unnamed_1

Paper: PMC12889185 (part 4 of 4)
